Paper: PMC5785732
Source: Rummagene, which extracts columns of genes from supplementary tables. Genes are given as human symbols even where the study used another organism, and not in the table's order.

Column: mmc2.xlsx-Table_S1-Unnamed_1
Caption: series of molecules among which those expressed by both ECs and MPCs were selected (**Table S1**)  Table S1. List of Factors Secreted by ECs and SCs during Skeletal Muscle Regeneration, Related to Figure S1 and S2
Genes (100): ACE, ADAM12, ADAMTS12, ANGPT2, ANGPTL2, APLN, APOD, AZGP1, BCHE, BGN, BMP4, BMP6, CCL11, CCL2, CCL3, CCL5, CFH, CHGA, CLU, COL15A1, COL18A1, COL1A1, COL3A1, COL4A1, COL4A2, COL4A3, CST3, CTSB, CXCL1, CXCL10, CXCL11, CXCL2, DCN, DPT, ECM1, EDN1, EFEMP1, EFNB1, EFNB2, EMCN, F3, F8, FBLN2, FBN1, FGF9, FSTL1, GAS6, GDF11, GRN, GRP, IGF1, IGFBP4, IGFBP7, IL1B, IL33, IL6, ISM1, LAMA3, LAMB1, LAMB2, LAMC1, LGALS1, LOX, LTBP1, MMP14, MMP2, MST1, NID1, NPPC, NTF3, NTN1, OSM, PLAU, POSTN, PRG2, RARRES2, RTN4, SEMA3B, SEMA3F, SEMA5A, SERPINE1, SERPING1, SFRP2, SLIT3, SPARC, SPARCL1, SPP1, SVEP1, TFPI, TGFBI, THBS1, TIMP1, TIMP2, TIMP3, TIMP4, TINAGL1, TNC, VASH1, VCAN, VTN

Column: mmc2.xlsx-Table_S1-Unnamed_6
Genes (100): ACE2, ADAM12, ADAMTS12, ANGPT2, ANGPTL2, APLN, APOD, AZGP1, BCHE, BGN, BMP4, BMP6, CCL11, CCL2, CCL3, CCL5, CFH, CHGA, CLU, COL15A1, COL18A1, COL1A1, COL3A1, COL4A1, COL4A2, COL4A3, CST3, CTSB, CXCL1, CXCL10, CXCL11, CXCL2, DCN, DPT, ECM1, EDN1, EFEMP1, EFNB1, EFNB2, EMCN, F3, F8, FBLN2, FBN1, FGF9, FSTL1, GAS6, GDF11, GRN, GRP, IGF1, IGFBP4, IGFBP7, IL1B, IL33, IL6, ISM1, LAMA3, LAMB1, LAMB2, LAMC1, LGALS1, LOX, LTBP1, MMP14, MMP2, MST1, NID1, NPPC, NTF3, NTN1, OSM, PLAU, POSTN, PRG2, RARRES2, RTN4, SEMA3B, SEMA3F, SEMA5A, SERPINE1, SERPING1, SFRP2, SLIT3, SPARC, SPARCL1, SPP1, SVEP1, TFPI, TGFBI, THBS1, TIMP1, TIMP2, TIMP3, TIMP4, TINAGL1, TNC, VASH1, VCAN, VTN
